Paper: PMC12336083
Source: Rummagene, which extracts columns of genes from supplementary tables. Genes are given as human symbols even where the study used another organism, and not in the table's order.

Column: 401_2025_2919_MOESM2_ESM.xlsx-Supplementary_Table_4-Supplementary_Table_4_Significant_DEGs_with_adjustment_for_cell_type_proportions
Genes (242): SYNM, PTCH1, PARD3, MRPL15, GPD1, PHF3, YAP1, CPLX1, ARL4D, MCM3AP, WFDC2, CCDC184, HMBS, PDE4DIP, PELI2, TLN1, FOXJ1, CIMAP1B, GLI1, PAX8, LRRC20, APPL2, HIPK1, TM7SF3, HVCN1, CBL, PRSS27, UNC119B, BEX3, MRAS, CLEC2L, NT5M, CDC42EP2, TMEM255A, TRIM4, COX8A, IL17RB, HECTD4, SAMD10, SNX33, MMUT, SMG6, FBXW7, RAB4B, NOL8, IMMP1L, PNRC1, GMPR, SPART, RNF181, KCNN3, KANK2, NDUFS3, MPC2, DIO2, HES4, TARS3, ARID1A, SMARCC2, DMAC1, PPP1R14A, ANO6, SMARCA1, SPEF1, POLR1H, NDUFA6, SNX7, RAD21, USH1C, SCN3A, TMEM245, LPP, PTPRF, RGS1, ATOSB, COX4I2, MAML2, HBP1, GABRD, TAF1B, MRPS25, LILRA2, COX6A1, LCA5, GPR3, EPB41, ANTXR2, DEK, COX7B, SMAD4, ZFP57, TMEM191C, FBXO30, CLPB, ELOVL1, C6orf136, NDUFB1, DRAXIN, GNA13, COMMD4, AHCYL2, PTPRE, KANK1, ITPA, TOPORS, LMOD3, PRKX, EIF3K, HEATR5B, WIF1, PAX6, ADCYAP1, CMTM5, TRPS1, DENND2B, USP53, PYCR2, VCAN, PSMB3, ADCK1, ARMC3, COA3, MYL5, UPF2, ADRA1D, ACTL6A, CFP, NCAM2, RUBCN, CKMT1A, CWF19L2, HUWE1, ITPKB, TOX2, SCRT2, ITGB8, COX5A, MED27, CCND2, MINK1, TTLL11, LDB3, GLIS3, FXYD7, ITSN1, DDIT4L, GALNT10, MOBP, GEM, CHRM5, HAGHL, PCBP4, RILPL2, TMEM141, AHNAK, MARCKSL1, DHX38, AEBP2, TP53INP2, F2RL1, ARHGAP42, KCNE5, SLC35F2, SYTL4, TMEM223, GRAMD2B, TXNDC17, BAZ2A, TSHZ2, DLG5, INCENP, RAD50, CTSV, TCEA3, SEMA3D, RNF168, LPIN1, CAPN2, ATP5MC1, SMC3, MCM8, RNF215, CST3, TMEM200A, LIAT1, CA14, ROGDI, GMNC, KREMEN2, PVALB, ATP5MG, URM1, TLR4, FBXO7, ZNF384, DRC7, USP47, SLC39A12, FASTK, GSKIP, KDM3B, ZFP36L1, DHRS1, SPSB2, RNF40, NUDT18, FIP1L1, FNDC10, C8orf90, PALS1, HEY1, PLEKHA7, NDUFA3, WNT7B, NGFR, DNAH17, CDC42EP4, TENT5C, PLEC, PLXDC2, KIF7, SPDEF, ARHGAP5, GJA1, COX6C, COX7A1, SH2D7, CPQ, COL9A3, PAQR6, TM7SF2, NDUFA2, RHBDL1, PCP4, LRP4, CIC, TFIP11, POLA1, TAB2, DHRS11, RALBP1, FAM162A

Column: 401_2025_2919_MOESM2_ESM.xlsx-Supplementary_Table_4-Unnamed_7
Genes (244): COX7B, LMOD3, MRPS25, NOL8, HECTD4, CTSV, CCND2, ARHGAP42, SPSB2, GJA1, SYNM, PAQR6, ITSN1, RNF168, SMG6, PELI2, PNRC1, ARMC3, FBXO7, MMUT, SCN3A, TSHZ2, RHBDL1, BEX3, TAF1B, ADRA1D, GPD1, NDUFA3, PVALB, KANK1, TMEM141, LILRA2, COX6C, RNF40, PAX8, DHRS1, HEY1, SEMA3D, ADCK1, PYCR2, FASTK, EIF3K, SCRT2, VCAN, ZFP57, CWF19L2, RALBP1, COA3, UPF2, DIO2, ADCYAP1, MCM8, MYL5, NDUFA2, COX7A1, DRAXIN, ITGB8, TMEM191C, ANTXR2, NGFR, ATOSB, PCP4, FIP1L1, FAM162A, CAPN2, HVCN1, FNDC10, HBP1, KCNN3, PLXDC2, PSMB3, DHRS11, SAMD10, MAML2, DENND2B, IMMP1L, SLC35F2, CIC, TENT5C, BAZ2A, TOX2, MED27, TP53INP2, NCAM2, GRAMD2B, RAB4B, ZFP36L1, SPEF1, ANO6, PLEKHA7, RNF181, TM7SF2, COX5A, CDC42EP2, GMPR, HIPK1, PRKX, PRSS27, DRC7, FBXW7, CHRM5, CCDC184, ZNF384, AHCYL2, KIF7, NDUFB1, CMTM5, TOPORS, CPQ, ITPA, SMARCC2, CIMAP1B, NUDT18, DLG5, SH2D7, SLC39A12, PHF3, SMAD4, TRPS1, URM1, MINK1, HAGHL, COX6A1, NPEPL1, RGS1, COX4I2, MOBP, COMMD4, DNAH17, CST3, UNC119B, COX8A, WNT7B, TMEM223, CA14, LPIN1, ARHGAP5, C6orf136, CFP, TARS3, DDIT4L, EPB41, SPDEF, LIAT1, C8orf90, CDC42EP4, NBL1, TTLL11, FBXO30, GABRD, LDB3, CLEC2L, NT5M, PAX6, USH1C, SMC3, AHNAK, LRRC20, POLA1, WFDC2, ACTL6A, MPC2, RAD50, ITPKB, PDE4DIP, F2RL1, RNF215, PPP1R14A, KREMEN2, TLN1, RILPL2, CLPB, TMEM200A, PLEC, IL17RB, PTCH1, PALS1, COL9A3, ATP5MG, TLR4, CKMT1A, HMBS, INCENP, GLIS3, GPR3, HEATR5B, CPLX1, AEBP2, GLI1, SMARCA1, SPART, POLR1H, TMEM255A, KDM3B, ELOVL1, GSKIP, MCM3AP, ROGDI, NDUFS3, PTPRE, LCA5, DHX38, ARID1A, TFIP11, TCEA3, MARCKSL1, USP47, MRAS, NDUFA6, TMEM245, HUWE1, LRP4, GALNT10, CBL, RUBCN, HES4, YAP1, RAD21, PTPRF, FOXJ1, TAB2, ARL4D, SNX7, TM7SF3, GMNC, DMAC1, SNX33, MRPL15, KANK2, LPP, KCNE5, APPL2, ATP5MC1, USP53, PARD3, TRIM4, FXYD7, SYTL4, GNA13, WIF1, DEK, GEM, TXNDC17, PCBP4

Column: 401_2025_2919_MOESM2_ESM.xlsx-Supplementary_Table_8-Supplementary_Table_8_Cell_type_specific_enrichment_of_differentially_expressed_genes
Genes (32): VCAN, LMOD3, DNAH17, CDC42EP2, NGFR, DIO2, GJA1, ADCYAP1, MARCKSL1, AHCYL2, PALS1, DDIT4L, GPD1, GEM, GLI1, GLIS3, FOXJ1, COX4I2, MOBP, KCNN3, PPP1R14A, TMEM255A, CA14, PVALB, CMTM5, PAX6, LDB3, ELOVL1, RGS1, CHRM5, SLC39A12, PHF3

Column: 401_2025_2919_MOESM2_ESM.xlsx-Supplementary_Table_9-Unnamed_1
Genes (1408): OMG, CAST, CSF1, TJP1, PIKFYVE, CPNE1, RABL2A, CALM2, REEP6, CDK14, HTRA2, TCP1, MAG, TMEM219, CACNB1, NOVA1, GSTA4, CCDC85C, FAM13B, PRRC2C, NAV1, RMC1, RUVBL1, CCDC82, RAN, CD47, SGIP1, TSPAN15, IZUMO4, C2CD5, GADD45A, PCDHGC3, BPTF, PACSIN2, MYO6, SIPA1, FARSB, FASTK, TACC1, SMARCA2, CCSER2, MARCHF7, TSG101, ARRDC1, TBC1D24, SERP2, TCFL5, DPF2, RPL26L1, SNX19, OCIAD1, TPM1, CENPX, ACAD8, C1D, IL32, CAPN3, CAMK2A, TOR1AIP2, ST3GAL5, PDE4DIP, TSR3, STXBP1, HDGF, SENP2, CIRBP, NOL8, EXOSC3, PIP5K1C, CTSF, ANKS3, LRRC24, ENAH, EPB41L2, FUBP3, SRGAP2C, MRPL18, RCOR3, UBE2L6, ELP6, NUBP2, CRELD1, HBA1, MTMR6, RALY, HACL2, SYNGR2, DBNDD2, SCPEP1, DGCR6L, GPRC5B, RPAIN, RHBDD3, RAB4A, EXOSC9, RASA4, NTRK2, ZNF207, TPD52L2, METTL26, OTUD5, TPM3, CLASP1, SRRM1, SEC22B, GPS2, FAT1, RRAGB, SEPTIN7, ATXN2, PRMT2, TAF15, MAP7, TCOF1, ST6GALNAC6, VPS26A, MCRIP2, FSTL5, ITPKB, GRAMD2B, SRSF10, SSBP4, TCEAL9, USP54, ASPH, SEPTIN4, CNTN2, PPA2, ROBO3, FKBP4, FHL1, AP3S1, RALGDS, SUN1, PMP22, CNTNAP1, MAD1L1, MTX2, CYFIP2, DST, EXOC7, TTLL3, ADGRL3, CELF1, MAN2A2, ENOPH1, TBC1D7, MAST2, CSGALNACT1, OPALIN, SMG7, NEDD8, ALG9, NRCAM, IFT22, RUFY2, DMTF1, CACNA2D3, HNRNPA2B1, NAA38, MVB12A, CRIP2, HMGCL, S1PR5, PEX26, INPP5F, GOLM2, CTNNA1, ZFAND1, SLC20A2, FUS, KSR1, WASF3, ZNF358, ADAM23, SEMA4D, FMN2, IDS, CAMSAP2, PHLDB1, DPP7, REPS2, MAP2K1, SOBP, MOG, AIMP2, FCGR3A, LIMCH1, IGSF11, METTL9, BBS1, DHCR7, ZNF415, APRT, TATDN3, PET100, STRN4, HNRNPA3, SEC31A, KLC1, RALYL, TLN1, DGUOK, GOLT1B, RTF2, UNC119, PPP2R2B, C3orf18, FLYWCH1, WDR45B, QKI, SLC25A39, CLEC2L, TOMM7, MRPS28, ASPHD1, ANKHD1, KIAA0513, CEP290, RTN4, THNSL2, DOCK4, LITAF, KIF1B, AP2A1, ZFP90, MTCH2, CERS1, TNRC18, CHN2, MICAL3, PICK1, SLC37A4, SEMA4C, KCNJ10, ZNG1E, GNB1, BRSK2, ARPC4, PMVK, CPNE6, MADD, CHPT1, DYRK1B, NAP1L4, PDCD4, CIT, MARK3, ATG13, IFI44, SRC, ARHGAP44, SNPH, RUFY3, SUMF2, ST18, CTTN, DDAH2, AHNAK, CBS, DTNB, PTOV1, KCNH2, CADPS2, GPN2, CPEB2, HEMK1, STAR, JDP2, TCF3, PREPL, LLGL1, COL4A5, SPTAN1, LHPP, SEC14L1, HIPK2, ARHGAP32, JMJD8, CCDC136, MBD3, TADA3, IMP4, FAM221A, BCCIP, EWSR1, CFLAR, GRIN1, SNRNP70, CA2, IQGAP1, PDLIM7, PCBD2, ZNF195, ANK3, DNAJC5, MORF4L1, MT3, SNAPC3, MPRIP, ARFIP2, NADK, ARL6IP4, USP5, DTX3, BRF1, AK2, SUGT1, DLG4, TEDC1, RHOC, AP2B1, BANP, NKAIN4, PDZD4, PLCD3, RNPS1, AGAP1, KANK2, TTC7A, COMMD4, MPND, SYNGAP1, SEPTIN8, DGCR6, PPP3CC, SLC25A29, SUPT20H, DZIP1, COMMD8, CNNM2, APOO, PELI3, GPBP1, PRKCG, DDX42, IPO11, GSN, CPSF7, INTS6, ENY2, TAPT1, TSPO, MTUS1, PUF60, CCNC, PRDM2, BRD9, FXR2, ZBTB7B, LOC102724594, ADIPOR2, RPL6, NBPF26, MYBPC1, PCSK6, CDIPT, ASAP1, ATP2A2, EI24, YDJC, KIF21A, EVL, ARRDC3, TRIM69, CERS2, ORC3, PRR13, ZBED11, MRPL52, SNAP91, SPHK2, AMN1, USH1C, NDRG3, DOCK9, KDM1A, HP1BP3, RBFOX2, CACNA1A, NFIX, MYL6, BCR, GPRASP2, TAGLN, GDAP1L1, PLLP, HM13, FYN, TNFSF12, PFN2, MTFR1L, IQSEC2, GYG1, LSM5, ANAPC2, NRN1, VAC14, UMAD1, DMTN, ADAM15, THTPA, MEAF6, SLC22A17, ATP5ME, SLC9D1, LAMP2, SARS1, CLIP2, BROX, NAXD, RACK1, APP, NIPAL3, TEX2, TMPO, MARK4, OS9, MAP6D1, STK25, CFC1, PDXK, CBR4, TMEM11, PLD3, ACSL1, PCBP2, FLNA, PPDPF, EEF1E1, ABCA2, IL17RB, HMGA1, JAKMIP2, ZNF429, CARMIL2, UNC5B, BTG3, ANKS6, PSIP1, COLGALT2, REPS1, AGTPBP1, PDAP1, PLEKHA6, PARP6, RBX1, PTPRS, PPP2R2A, SIRT2, SRCAP, TM7SF3, PNCK, PCNP, ENPP2, CHL1, DYNLRB1, TWF1, EIF5, SLC5A11, ZMAT3, GTF2H5, ATOSB, ANXA11, BOK, PLEC, SERINC1, CACYBP, NDUFB1, DYNLRB2, ERBIN, WIPI2, PXMP2, ULK3, RAD23B, NPIPA1, LIPT1, ATP5F1C, USP46, NCKAP5L, BPNT1, DNAJC19, FMR1, FBXO16, SYT17, DVL1, PRPF40A, SLC22A23, NRXN2, C6orf62, ANKRD13D, SLCO4A1, CDK18, DPY19L4, PPFIA3, PFKL, AIP, ANKRD10, PSMG2, PACS2, OLFM2, MGLL, HDHD3, GTF2I, LYPLAL1, EFHD2, SGCE, ERLEC1, APLP1, SAMD4A, MTMR1, PAX6, WNK1, CHCHD5, MAGED1, NPIPA6, RAI2, TFIP11, RRP8, MAPK9, APC2, RPS15, CSDE1, DDA1, MARCHF8, KLC4, GABARAPL2, STMN4, PLA2G4C, LETMD1, PTP4A3, MGRN1, MAP4K4, RUBCN, PALLD, SMARCB1, HLA-A, ATP1B3, UBAP2L, BCHE, MBNL2, ZDHHC16, LRRC4B, ADAM22, REX1BD, PRKACB, DDR1, GAREM2, SEPTIN11, PTPRA, ATL2, STIM2, MRPL20, PSD, WBP1L, ARHGAP39, PACRGL, STRBP, MYL12A, TF, COA8, ZMIZ2, EML2, PICALM, KHDRBS3, MSANTD7, PRAF2, DCTN1, ADISSP, PLXNB1, PRRC2A, SELENOP, PPP1R3F, TPD52, KIDINS220, NME2, RIC8A, KAT5, ABLIM3, FAM168A, KIAA1755, KIF3A, PEX5L, POLR3GL, EHBP1, ENTREP1, SEC13, PTPRN2, RPP21, C22orf39, NEO1, FAM131A, ADD1, RIMS2, VPS13D, SPRY2, S100A13, BCL2L2, MEF2A, EPB41L1, COA7, OARD1, DLG1, EMID1, FAM219B, TMED5, WDR47, HNRNPR, PLEKHH1, PEX16, MPST, GGA1, GRIA2, MTRF1L, PNRC1, SNRPG, CRTC1, METTL21A, CDS1, RASGRF1, BAD, PCP4, ERGIC3, APBB1, CDK19, CERT1, C6orf89, TTYH1, EXD2, MAPT, PTK2, CERS5, INSIG1, RNASET2, TPPP3, LSM14B, ASB1, CADM2, RPA1, PPFIBP1, HNRNPH3, SEM1, SUPT5H, SLC1A4, HSPA12A, KAT2B, GGT5, LUC7L2, PFKFB3, CAMK2B, OSBPL6, RPGR, BIN1, MYRF, CCDC74B, MARF1, BTBD3, VRK3, ATP5MK, RB1CC1, NFIC, WIZ, CHORDC1, ZNF263, ASPDH, C12orf76, FLNB, SAC3D1, UPF3A, ABI1, CAPRIN2, TESPA1, FBXO25, MARCHF2, SPIRE1, MT1G, PCDHA10, HDLBP, ATG9A, FBXO44, SLC7A1, ASRGL1, ETNPPL, U2AF1, CCM2, TMEM144, DHRS11, RCAN2, PALM, MGAT4B, GPNMB, PKP4, RAB22A, RGL2, ZFYVE27, FKBP2, NAB2, AK1, RAB6A, ARMCX2, CLTA, NBPF14, ING5, SEZ6L2, EMC4, GPCPD1, SAP30BP, FASTKD4, PAK1, SCOC, AP1B1, ANKRD16, SRGAP3, ARAP2, TNS1, DHX30, RTN2, NPIPA5, POMGNT2, HDAC11, GOLGA4, SIK3, PPP1R12A, MITD1, CELF2, GMFG, TAF1D, BDH2, MBD1, BCL7C, CYLD, PCDH1, NCKAP1, SMAD2, MMP24OS, ALDOC, SRSF5, SYNJ1, ATP2B2, C12orf57, PAAF1, LSAMP, PLEKHA5, TXNL4A, HIGD1B, PLOD2, BICDL1, PRUNE2, NRXN3, CARS1, EOLA1, P4HA2, MRPL11, NDUFS2, NDUFB7, EIF3H, HSD17B4, USP4, TMEM175, EPN1, TNXB, RPUSD1, PI16, ABAT, PATZ1, ECI2, IRF3, EPRS1, JMJD6, MICOS13, ESYT2, DMKN, COMMD6, LGALS3, PIH1D1, MSI1, SPARCL1, GRAMD1A, HOMER2, ZBTB7A, TMEM192, VEGFB, ZMYND11, HDHD5, ZFYVE21, PAIP1, ZC3H14, UBL5, RAB26, SHTN1, ZNF384, TMEM107, MBOAT2, EXOC6B, PTPRM, OGDH, CRB2, FOXP4, TCAIM, SLC25A40, PRKCSH, RAB5C, TIMP2, KIF1A, FABP7, MECR, GNAO1, R3HDM1, RANBP3L, BMAL1, BCAS3, FXYD5, CYBC1, PMF1-BGLAP, CNIH2, CYRIB, STRN3, CERS6, COMMD9, CNPY3, PCYOX1, HR, HSPH1, RAB40B, IFT88, GOLGA2, GTF3A, ANXA7, CSNK2A2, TRAPPC2L, TRAPPC12, MAP2K2, CALCOCO2, RHPN1, TRIM44, FBXO2, ANLN, MZT2B, RPS24, EIF4ENIF1, DENND2A, RBM3, MASP1, MAGI1, SNCA, CPLX1, ARFGAP2, SOD1, TALDO1, MTIF3, MAPK3, PBX1, MYL5, GSTM4, PLP1, EPM2A, MRPS6, DPF1, TZMP1, GOLM1, TMEM259, XRCC6, EXOC1, LRRC75B, FOXJ3, COPE, FDFT1, ASPNAT, DRC10, NAV2, MYO18A, APPL2, DCAF11, CCP110, CADPS, GLYR1, SPACA9, HPF1, SET, TMEM230, KCTD3, ZHX3, FAM107A, PSPC1, ZFYVE19, FGF1, NCOA1, SLC6A9, DENND5A, PSMA3, ATP2B4, USP16, EVI5L, RABL6, FBRSL1, DDX39B, ST7, NAT14, PBRM1, MRPL43, SNRPB2, CEP170, PKD1, YIPF2, MIA3, SIPA1L1, COA5, ATP5PF, RAP1GAP, RNF14, SMARCD3, CRYZ, RRN3, HNRNPM, ITSN1, PEX11A, SLC35H1, FNBP1, MACF1, CTDSP2, TSC22D4, PRPSAP2, R3HDM2, CNOT9, KIF2A, NOTCH2NLA, PIPOX, MGAT3, FDPS, MYOT, UBE2B, PTPRK, ARHGEF9, PRCP, CAMK1, SLC48A1, GUK1, PTP4A2, BCAS2, MIER1, COMMD3, ITGB4, TJAP1, CARS2, NBPF1, ADARB2, LMTK1, SORBS1, NDUFAF5, PPP2R5C, STX3, CPT1C, TMEM25, NFASC, NRSN2, RTKN, OCRL, ZNF365, MAGI2, SPINDOC, CLDND1, CTNNA2, MYO5A, PACC1, FHIP1B, LLGL2, SNX2, NCAM1, PPP1R1A, ITGB3BP, IP6K2, POC1B, FLOT2, VPS45, RAMP1, PLXNB3, ASH2L, ZNF688, LIPA, INTS10, CABP1, DDAH1, PPFIA1, AMZ2, SYNE1, RTN3, UBE2D3, KATNB1, NDEL1, MAP2, TSPAN5, DENND1A, GNPDA2, BLTP1, ILK, HDAC10, OGFRL1, KLHL7, ID4, ATAD3A, RXRA, CLK1, PPP1R12C, MTO1, C11orf58, FAM53C, PTPRF, ATF2, FYRD1, QSOX1, FCHO1, TRPM2, CCDC124, AIFM3, OCEL1, OSBPL8, ATG4C, OXR1, PDLIM2, STARD4, BABAM1, SLCO1C1, SNU13, RPS6KA2, ATPAF1, CUL2, RXRB, SLC2A8, AP3B1, SMARCA1, PXK, GNPTG, PPHLN1, UBE2J2, KLHL23, SSR1, CYP2J2, GNAS, ERI3, ABHD12, SH2B1, C4B, ETFRF1, PHC2, RABGAP1L, TPCN1, HIF1A, MBP, MFSD12, DNAJC13, MAOB, TSPOAP1, SMARCE1, CNDP2, ZNF655, CFL1, SOCS7, MARK2, CDK2AP1, ADCYAP1R1, SLC25A3, HRH3, SCP2, SLC25A25, AGRN, AZGP1, ARHGEF7, BAHCC1, NT5C, MTSS1, MINK1, ACTR2, SMYD2, KCNN1, TERF2, INTS11, SYNJ2, CPNE2, GIPC1, DRAM2, CCNH, TUBE1, CENPS-CORT, SLC3A2, TLE4, TOM1L2, SLMAP, DTYMK, HDAC7, PDZD2, SLC8A2, BSCL2, DTNA, MTA1, PDCD5, PWWP3A, RBM39, SIDT2, TRIO, PDCD6, MEIS2, ALKBH5, DNM1L, GRIA1, SLC9A7, RAPGEF1, SPAG9, IQCJ-SCHIP1, RPS6, SHARPIN, RBM26, TRIM9, LPAR1, NUCB2, TRAK2, MAPK10, PIGX, WBP1, HIGD1A, NCS1, MXI1, AMPD2, MCRS1, FBXW11, IFNAR2, VPS39, ETFDH, KLHL5, C6orf136, RPS5, HUWE1, TCEA1, NECTIN2, UBQLN1, CAMSAP1, ILRUN, USP47, DAZAP1, PRMT5, CTNND1, TTYH3, ZNF875, DOCK10, KCTD17, PEAK1, KIAA1191, SLC4A10, PCK2, DNM2, MALSU1, TEX261, PSME1, DIPK1B, CANX, CLASP2, CFC1B, CHD5, NDUFAF8, PPP3CB, PTGES3, DEMA1, CCNQ, TIAL1, VAV2, TAFA5, GATB, DMD, GET1, SCRIB, FNIP2, MCAM, ARHGEF11, PLCH1, LGALS9, NTM, LZTS3, CLIP1, APLP2, FAM168B, CAMK2G, RASGRP2, ACD, ZNF25, AP1S2, MYOM2, IQSEC1, STX16, CADM1, PFKP, ROBO1, ABCB9, NDRG2, DUT, SMIM7, OSCP1, RAD51D, MBTPS1, CD63, C21orf91, GPM6B, NRP1, RPN2, FOLH1, MAP3K4, CRYL1, CHDH, GLS, HIF3A, SYNGR1, TUSC3, SF1, AHCY, CYB5R2, ATP13A2, TMEM134, CARNS1, PER3, PSMB1, HNRNPA1, TAC1, MAF1, CNOT3, TUBB2B, AIFM1, ITPRID2, USP30, CCDC91, PCYT1B, UBP1, IWS1, TFEB, MMAB, SUPT7L, CLSTN1, NDUFS8, UPF1, BCAS1, RNF8, L3HYPDH, LIPE, GPM6A, TRAPPC6B, MAP4, PREX1, PCMT1, EGFL7, MAP4K3, NCOR2, STARD10, ERC1, SRPK2, ACAP3, TRAPPC13, TMEM184B, RAB11FIP3, NMRAL1, FEZ2, SPRED2, ARMCX5-GPRASP2, HCFC1R1, TRIM41, RBP1, ST7L, CFL2, RNH1, SHF, RAB1A, DPY30, SON, GRIA4, TMEM14B, CIBAR1, PITPNA, ABI2, NICN1, PLPP4, VPS13C, SYNRG, DKK3, SGK1, KMT5A, ARHGAP23, ADCY2, RAB11A, KCNMA1, IRF9, CZIB, FGFR2, LRRFIP2, CAMK2D, PDCD10, CTSD, NPM1, IFI16, NAP1L1, MBNL1, FBXL4, TMEM123, SLTM, KANSL3, EPB41L3, YWHAQ, ETHE1, MKNK1, B3GAT1, LDHA, ARHGEF12, ITPA, ATG16L1, MED4, VGLL4, RPL17, ARRB1, SH3BGR, FMNL1, CSNK1A1, SMS, FMNL2, VPS35, MIF4GD, DCUN1D2, FAM234A, PEX19, ACOT8, USF2, IFT52, PMF1, PIGQ, DCLK1, LTA4H, UCKL1, UBTF, AKIP1, DIAPH1, EDEM1, PHYKPL, NSMF, SPP1, HS1BP3, NEU4, HDAC5, RGL1, ACSL6, ARHGEF4, EPAS1, KIFC3, SMN2, ALCAM, MRPS18C, PTPRD, BEGAIN, NOL3, ARHGAP21, IFT38, TNK2, ANK2, DCLK2, HSF1, LTAP1, TTBK1, GEMIN2, RSRP1, CALD1, IFT25, RPS9, NUMA1, PPP1R9A, FEZ1, CRIM1, PES1, AQP4, PKM, YPEL5, KIF21B, NUCLEOLIN, FIBP, PADI2, ANXA6, HSDL2, BLOC1S2, ATP1A2, MYH14, FIS1, RWDD1, LYRM1, DLG3, GMPPA, SPATS2, AHI1, ARMC10, CERCAM, WASHC4, DGKB, LRRN3, MSL3, LSM14A, POLR1D, NOP56, WDR17, SASH1, SMARCC2, DNM1, PABIR2, TPD52L1, GIT1, TMX2, LAS1L, NFE2L1

Column: 401_2025_2919_MOESM2_ESM.xlsx-Supplementary_Table_11-Unnamed_1
Genes (280): AIFM3, THNSL2, PLEKHH1, MAP7, PRR13, TMEM129, EMID1, VARS2, QSOX1, SEPTIN4, ROBO3, MVB12B, ARHGAP21, ARHGAP44, COMMD6, ST18, LSM14A, MGAT4B, NIPAL3, AMY2B, CBR4, AGPAT1, TCP1, MBP, IFT52, NTRK2, HLA-A, IWS1, SF3A3, FUS, ARID1B, NRCAM, SEPTIN8, VPS29, ZMYND11, STMN4, SNX5, SEM1, GMPPA, MYL6, MTO1, TNK2, DLGAP4, RPL32, SON, HNRNPH3, CTSF, NADK, GEMIN2, RAB40B, KCNJ9, TEX261, AHNAK, GNPDA2, MYOT, ANXA7, SAC3D1, NDUFV2, GNAS, ARMC10, MAP2K2, PCBD2, KCNMB4, CLASP2, NBPF26, PDLIM7, CIC, CBS, IDS, TMEM259, ASRGL1, ASPSCR1, MMP24OS, SHTN1, SEMA4D, B3GAT1, EPB41L2, SPHK2, TFEB, ADAM15, ARRDC1, NRN1, RNF130, IQSEC1, FDPS, RIC8A, PCNP, USH1C, MRPL43, BBS1, VTI1B, SLMAP, BCL2L2, FYN, MADD, MPND, PICALM, C12orf76, SPATA20, BCAS3, SRGAP2C, DNM2, GPM6A, DHX30, SFXN5, PDCD4, PTP4A2, UBC, KIAA1755, CLIP2, CARNS1, BCL2L13, CLK1, TTLL3, FBXL4, NCAM1, RUBCN, UCKL1, SLC25A25, GPS2, BOK, DOCK7, HNRNPM, CABP1, DOCK10, TCEA1, ADARB2, MYO18A, VGLL4, APP, AGAP1, ID4, NBPF14, TLN1, PCP4, IGSF11, FGF1, RPA1, MYH14, GRIA2, COL9A2, PPP1R1A, PACS2, STARD4, ITPKB, PRPF40A, COMMD4, MCRIP2, ASPNAT, CAST, MRPL52, CDK18, INSIG1, SRCIN1, SPACA9, RBM39, BRF1, SRGAP2B, RPL36A-HNRNPH2, TMEM123, KLC1, AKIP1, MAP4K4, GPNMB, MAN2A2, PDCD5, SAR1B, METTL26, FNBP1, SPAG9, ASPH, PLXNB3, NUCLEOLIN, MYO6, COMMD3, PDLIM2, NT5C, PES1, STAR, BABAM1, GIPC1, SLC25A3, U2AF1, TESPA1, BCL7C, JAKMIP2, RABGEF1, ZFYVE21, FLYWCH1, NFIC, CENPX, PTPRK, KCTD17, MXI1, PRPSAP2, BCAP31, ASPDH, SLC25A39, SP100, ERC1, USP30, NDUFB7, HDHD3, CCDC136, TPPP3, SLC35E2B, APLP1, AP3B1, SCRIB, SLC29A4, MT1G, MARCHF7, CARMIL2, FIS1, DENND2A, LGALS3, WIZ, ZHX3, IZUMO4, ELAC1, CNP, PRUNE2, UMAD1, RPUSD1, L3HYPDH, BCR, SEPTIN7, TPCN1, CCM2, CA2, CIRBP, EPB41L1, FYRD1, DTNB, TRAPPC2L, REPS1, TJAP1, RPS5, GRIN1, ZNF358, NAP1L4, ZNF207, RNH1, CLDND1, CERCAM, NEDD8, NDUFAF8, TBC1D17, CTTN, HHATL, TAMALIN, GSN, IFNAR2, FAM13B, HLA-C, NDRG2, BDH2, TRIM41, RANBP3L, XPO1, METTL2A, RPS6, DST, R3HDM2, PSPC1, BSCL2, LOC102724594, BIN1, NDRG3, CHDH, BCAR1, HDAC11, RASA4, EPM2A, PPP1R12A, RBM26, NPIPA1, DDR1, DENND1A, PABIR2

Column: 401_2025_2919_MOESM2_ESM.xlsx-Supplementary_Table_13-Supplementary_Table_13_Cell_type_specific_enrichment_of_differentially_spliced_genes
Genes (23): PRUNE2, NRN1, CDK18, RNH1, ST18, TESPA1, TNK2, MBP, CERCAM, IWS1, CARNS1, TJAP1, CABP1, BOK, SP100, CBS, MT1G, STMN4, SFXN5, PLEKHH1, SEMA4D, CLDND1, TFEB
